Gene lists read by software from the paper's tables and supplementary files (Rummagene). Names were converted to human gene symbols, whatever the organism studied; row order is not kept.

Genes (10): GAPDH, CSN3, ACSS2, CSN1S1, ACACA, RPS6KB1, CSN2, FASN, STAT5A, ACSL1
Column: 12917_2019_Article_2007.nxml--Gene
Caption: Gene-specific primer pairs were designed using Primer Premier 5.0 software for the genes including CSN**1**  Primer sequences used for real-time quantitative PCRCSN1S1CSN2CSN3STAT5AACACAFASNS6K1ACSL1ACSS2GAPDH

Genes (9): ACACA, CSN3, CSN1S1, FASN, ACSL1, RPS6KB1, CSN2, ACSS2, STAT5A
Column: 12917_2019_2007_MOESM4_ESM.xlsx-Sheet1-Table_S4_Authors_original_data_for_Figure_4
Caption: expression of lactation-related genes in MAC-T bovine mammary epithelial cells under different treatments for **4**  Table S4. Authors’ original data for Fig. 4. (XLSX 10 kb)

Paper: PMC6664593
